Gene lists read by software from the paper's tables and supplementary files (Rummagene). Names were converted to human gene symbols, whatever the organism studied; row order is not kept.

Genes (16): LDLR, TIMP4, CCL15, CD163, PON3, CCL16, COL1A1, PCSK9, IL1R2, SCGB3A2, GDF15, CHI3L1, TFF3, CNTN1, MMP2, TFPI
Column: main.nxml--2a_All_participants
Caption: tissue factor pathway inhibitor (TFPI), paraoxonase 3 (PON3), and LDL-receptor (LDLR) decreased, (Fig. 3a; **Table 2**)  Difference in protein biomarker levels before and after statin therapyProteinTFPIPON3LDLRGal-4IGFBP-2PCSK9IL-1RT2Notch 3GDF-15BLM hydrolaseEp-CAMTIMP4COL1A1TFF3CHI3L1SHPS-1CCL16ST2CD163MMP-2SCGB3A2CNTN1CCL152b. Pitavastatin group2c. Pravastatin group

Genes (71): ITGB2, IL1R1, SCGB3A2, CCL15, CNTN1, CCL2, ICAM2, PECAM1, IL17RA, ALCAM, TIMP4, CHIT1, IL6R, COL1A1, SPP1, PCSK9, IGFBP7, SELP, CPB1, PRTN3, SELE, CD93, TNFRSF1B, GRN, ANPEP, CCL24, KLK6, HSPG2, GDF15, SPON1, TRRAP, IGFBP1, CD163, FAS, MPO, CTSZ, RARRES2, EGFR, AZU1, PI3, RETN, SFTPD, CASP3, FABP4, MMP9, PON3, IL1R2, CSTB, TNFRSF1A, CPA1, MMP3, CXCL16, MMP2, TNFRSF10C, TFF3, CDH5, LTBR, EPHB4, TREML2, TNFRSF11B, PLAUR, DLK1, CTSD, MEPE, PGLYRP1, CCL16, AXL, TNFSF13B, TNFRSF14, CHI3L1, MB
Column: mmc3.docx-0-Supplemental_Table_3_Mean_Change_and_T-statistic_for_Treatment_Effect_in_the_Pitavastatin_Group_and_the_Pravastatin_Group_and_in_the_Pitavastatin_Group_vs_the_Pravastatin_Group
Caption: seen, but changes between statin arms for these proteins did not achieve statistical significance (**Supplemental Table 3**)  Supplemental Table 3Mean Change and T-statistic for Treatment Effect in the Pitavastatin Group and the Pravastatin Group and in the Pitavastatin Group vs. the Pravastatin Group

Genes (55): CD93, DLK1, FABP4, AXL, CXCL16, MB, ALCAM, CTSD, LTBR, IL6R, TREML2, MEPE, TNFRSF10C, EPHB4, PECAM1, SPON1, CCL2, TNFSF13B, CASP3, ITGB2, CHIT1, SELP, CSTB, PLAUR, CPB1, TRRAP, PGLYRP1, IGFBP7, SFTPD, ICAM2, ANPEP, SPP1, PRTN3, CTSZ, TNFRSF14, RETN, TNFRSF1A, MMP9, FAS, TNFRSF1B, CDH5, GRN, PI3, HSPG2, TNFRSF11B, MPO, MMP3, IGFBP1, EGFR, IL1R1, SELE, IL17RA, CPA1, KLK6, CCL24
Column: mmc4.docx-0-Supplemental_Table_4_Difference_in_Protein_Biomarker_Levels_Before_and_After_Statin_Therapy_All_Participants
Caption: t-statistics for the remainder proteins which were nonsignificant (absolute t-statistic <2) are demonstrated in **Supplemental Table 4**  Supplemental Table 4Difference in Protein Biomarker Levels Before and After Statin Therapy (All Participants)

Paper: PMC6156703
